Paper: PMC6198018 (part 3 of 3)
Gene lists read by software from the paper's tables and supplementary files (Rummagene). Names were converted to human gene symbols, whatever the organism studied; row order is not kept.

Column: mmc1.xlsx-icd_liu_fdr-ensemble_id
Caption: eQTLs discovered in each tissue overlap with pathogenic variants discovered by genome-wide association studies1 (**Supplementary Table 2**)  Supplementary Table 2
Genes (30): TSPAN33, GSDMB, TNFRSF14, GNA12, ITIH4, ERAP2, RNASET2, MYH7B, CTSW, SFMBT1, RGS14, IRF5, RIT1, INTS11, APOBR, COQ10B, ENTR1, FBXL20, SLC22A5, DAP, DEMA1, UBE2L3, ADCY3, NFIL3, SYNGR1, FUT2, COMMD7, P4HA2, ZFP90, FADS2

Column: mmc1.xlsx-icd_liu_fdr-gene
Caption: eQTLs discovered in each tissue overlap with pathogenic variants discovered by genome-wide association studies1 (**Supplementary Table 2**)  Supplementary Table 2
Genes (31): ZFP90, SLC22A5, P4HA2, SFMBT1, ERAP2, COQ10B, SYNGR1, FADS2, TNFRSF14, MYH7B, COMMD7, FUT2, ADCY3, CTSW, TSPAN33, FBXL20, GSDMB, RNASET2, RGS14, IRF5, ENTR1, GNA12, DEMA1, MMEL1, NFIL3, UBE2L3, ITIH4, APOBR, RIT1, DAP, INTS11

Column: mmc1.xlsx-rcd_liu_fdr-ensemble_id
Caption: eQTLs discovered in each tissue overlap with pathogenic variants discovered by genome-wide association studies1 (**Supplementary Table 2**)  Supplementary Table 2
Genes (33): APOBR, GSS, ERAP2, ITIH4, SLC16A14, SFMBT1, PARK7, RIT1, COMMD7, NFATC2IP, FUT2, NRBP1, SF3B1, NXPE1, GNA12, FADS2, DOCK6, GALC, RGS14, UBE2L3, PGAP3, SLC35D1, GSDMB, DEMA1, CTSW, RBM6, ADCY3, UQCC1, POLR3H, DAP, IRF5, GPX4, MAPRE1

Column: mmc1.xlsx-rcd_liu_fdr-gene
Caption: eQTLs discovered in each tissue overlap with pathogenic variants discovered by genome-wide association studies1 (**Supplementary Table 2**)  Supplementary Table 2
Genes (34): GSDMB, NRBP1, PGAP3, GALC, ADCY3, GPX4, SF3B1, GSS, FUT2, NFATC2IP, POLR3H, COMMD7, RIT1, ERAP2, PARK7, DOCK6, UQCC1, MAPRE1, SFMBT1, GNA12, DEMA1, SLC35D1, RBM6, NXPE1, APOBR, FADS2, DAP, SLC16A14, IRF5, KCNQ1, CTSW, UBE2L3, RGS14, ITIH4

Column: mmc1.xlsx-iuc_liu_fdr-ensemble_id; mmc1.xlsx-iuc_liu_fdr-gene
Caption: eQTLs discovered in each tissue overlap with pathogenic variants discovered by genome-wide association studies1 (**Supplementary Table 2**)  Supplementary Table 2
Genes (5): FUT2, CTSW, GSDMB, DAP, ERAP2
